Paper: PMC9797988
Source: Rummagene, which extracts columns of genes from supplementary tables. Genes are given as human symbols even where the study used another organism, and not in the table's order.

Column: JCB_202108144_TableS1.xlsx-Table_S1-Unnamed_24
Caption: localized clearly to specific amino acid residues (class I sites, Fig. 1 B and **Table S1**)  shows UbiSite-proteomics approach to identify ubiquitination sites on proteins being potentially involved in autophagy  Click here for additional data file
Genes (1060): COPB1 LMNA MAP3K7 SGTA IPO5 UIMC1 NAPA CDCA3 PPDPF RNF187 GNA11 RPLP2 TOP2A FUBP1 PSMA4 SLC43A3 LAPTM4A SYNCRIP SF3A2 UBR4 RHOG SLC5A3 AMOTL2 TRRAP RAB1A ITGA5 STIP1 PTPN23 NUP50 VASN ATXN2L GNG5 CEP57 HSPB1 MYOF FRG1 SLC2A1 S100A11 PRPF8 TMEM184C SAAL1 SBDS KCTD10 RNF167 AMOTL1 PSMD10 CHP1 FAM120A RNF114 UBE2G2 TRIP12 RAD23A ITGB1 DIAPH1 DYNLL1 EWSR1 TMEM230 SERPINH1 FXR1 CAVIN1 EXOC7 CCT3 OLA1 CLTC TCP1 HNRNPK SLC1A3 YBX3 CKLF UBFD1 FSCN1 GKAP1 SF3B3 HNRNPDL NCAPG DDX21 PALS1 UBE2G1 MED15 TTYH3 AP2B1 STX12 LDAF1 OSBP RNF5 DNAJB12 ESYT1 EIF3I UBAP1 SLC12A7 ZMYM4 CFL1 NOLC1 RPL10 TOM1L2 MAF1 ELFN1 RECQL SNU13 PABPC4 NHERF2 VCP MACROH2A1 UBE2O KHSRP TYRO3 LRRC59 PCNX3 STXBP3 NGLY1 UBR1 RHOA SMC4 ICAM1 CDC50A VTI1B P4HB DDR1 SLC38A1 ANTXR1 RBX1 SNRPD2 TIPRL CTDSPL EEF2 PIP5K1A USP22 RASA3 NUDC HEBP1 UBE2H METTL5 TFAM MORF4L1 GGA3 H1-2 TNKS NEDD4L UBE4B RPS25 EEF1B2 SMN1 RPL23A UBXN1 PAICS PSMA3 HGS MAX ARPC5 PLEC NDC1 SPTLC1 RPL11 HSPA4 CENPF FAR1 IPO7 TNFRSF10B CEP55 TMEM59 MYC COPZ1 PSMD9 AP2M1 CCT5 NOTCH1 CDC42 VAPB ITCH LGALS1 CLTA SUPT4H1 LDHB EIF1 RAD51AP1 XRCC6 SMARCB1 PKN2 UBAC1 TMEM248 LIMA1 PDXDC1 MATR3 FN3KRP CDC42EP4 MGRN1 SUZ12 SEC14L1 SLC15A4 PPA1 UBR5 RAI14 TRIM25 MAPRE1 ARB2A SLC29A2 PML EIF2S1 RAC1 VANGL1 RALYL NAP1L4 TJP1 NUP214 CDC42SE1 HMGN2 RAB23 NSMCE1 SIRT1 LRR1 CAPRIN1 KPNB1 MTA2 ECT2 TALDO1 DCUN1D1 PWP1 TKT RAB2A SLC39A6 PCM1 BMPR1A EPB41L2 RPS24 TNIP1 PFDN1 SCP2 HNRNPM EIF3B PSMD8 BIRC6 RANBP2 STX4 MCM2 KDM1A VIM POC5 SNRPC SCAMP2 DHX36 ILRUN SNX8 FLOT1 SPART TINF2 H2AX UBE2V1 CYP51A1 VAMP7 PSMB5 PCLAF EIF4G2 RP2 RPL37A PSEN1 NDC80 SLC38A2 GGCX SNRPB2 DHX9 PRKDC LBR RALY SH3PXD2A GID8 GGA2 ITGA7 SLC29A1 PSMC3 TMX1 RPS11 RNF13 TK1 CCDC14 VCL INPP5K DNAJC13 HLA-A CCT2 DYNC1H1 PPP2CB NUP107 HMGB2 CBX5 MAT2A CEP131 PFDN6 EIF3H MFN1 STMN1 TXNL1 GNAS RPL14 NF1 BMPR2 SET WDR5 RAB10 MCM4 RPL27 PLPP3 DTL ARPC1B ACTBL2 WAC EZR PHGDH MINDY2 UBE2L3 GNA12 CDKAL1 RIOK3 SNRPA SNRPD3 NRAS CBX6 HERC2 MTREX RPL10A AMFR HNRNPA1 NUCKS1 RALA PSMC1 RAD23B RAB35 NEMF SLC4A7 FBL PTRH2 RNF168 SCAMP1 HMGCR PSMD13 YWHAZ MBOAT7 PA2G4 AP1AR SKP1 YWHAB EPRS1 SRSF11 USP7 DDB1 GAPDH NSDHL GPRC5C CLUH HMGCS1 GOLGA7 FAF1 ARHGDIA HNRNPU CFAP36 HMGA1 JAG1 TRIM32 RAB34 SAE1 HSF2 RPS6 SLC7A1 SDC1 LARP4 NDUFA8 COPS5 SLC35C1 SLC30A1 EPS15L1 DESI2 PSME3 AATF COPA TPI1 CENPC TNPO2 TPD52 PSMC6 RYR1 RPS14 NUCLEOLIN POLI IGF2BP2 ATP2B4 ANAPC7 NEDD4 HDAC2 RPS27 ATP11B MACROH2A2 CYB5R1 SMARCC2 RIN2 MYSM1 VAT1 GPN1 NUP98 SQSTM1 CYB5R3 ZC3HAV1 RNF220 ZFYVE16 PSMD12 SLC16A1 ATP1B1 SLC43A2 MSH2 RPL19 ERGIC3 SUMO2 IARS1 ANP32B CAP1 NUP188 BRAP ANKFY1 FHL2 TPR HSP90AB1 FAT1 CUEDC2 H3-3A PCNA RBMS1 PTMA PABPN1 RPL15 CDK9 HINT1 MTDH KARS1 SLC35B2 CUL2 RANGAP1 USP34 CKS2 AKAP1 POLR2J EIF3A PRMT1 NAPEPLD PAFAH1B1 NF2 TRIM77 VDAC3 RPL7 UBE2V2 CCAR1 RPS20 TRIM28 EIF4G1 NCS1 CKAP2 NUP133 JOSD1 MACO1 PLAA ITM2B SNAP23 GFPT1 GTF3C4 POLR1B KPNA1 CKS1B STT3B CBX3 RPS3A WASHC4 PCNX1 ELFN2 BAZ1B TRAF2 DRG1 BCLAF1 SDCBP RHOT2 HSP90AA1 HLA-C FAF2 CDC20 RAB31 SYNPO MYL6 AXL BCCIP MAEA ATP2B1 DNAJA2 CCT4 CCND1 PSMC5 MAGED2 S100A10 RFC1 ASNS LSM7 YWHAG GTF2E1 CLIC4 RPL23 CENPB DHCR24 TXNDC17 PARP12 SPTBN1 CDC6 IMPDH2 BCOR POLR2B CHD4 PRKCA WDR43 SLC1A5 ADAR NUP205 PSMA6 KTN1 ASXL1 NUP160 UFD1 EPHA2 FAS EIF4B CRIPT ACTR2 LARP1 CCT6A PACSIN3 PREB H1-4 TNFRSF1A RACGAP1 EIF2S2 CHMP1B GPR107 MORC3 PABPC1 UBE2N EMG1 CLPTM1L ACTN4 SUMO1 FLII GNG12 BSG SRP72 EIF2S3 IGF2R PLEKHG4B SLC2A3 RBM6 BTBD2 ING5 SMARCC1 TRAFD1 GINM1 NDFIP1 SLC7A2 RAB18 CALM1 RAN TPP2 GNAI3 DEK UBE2E1 POLR2A AUP1 PKM GFUS PSMD11 MSN RACK1 CHORDC1 RPL37 GNA13 IKBKG BCAP31 SLC5A6 H2BC5 VAMP1 WDR48 FARSB DBN1 COPS7A TMEM209 SPRY2 GPRC5A TSC22D1 KHNYN RPS8 USP42 ASCC3 CD99L2 FANCI SDC4 LASP1 ZC3H11A DNAJB1 RPL18A PTGES3 PSMD1 LDHA MCM7 RAB7A RFC4 PSMB1 NCAPD2 ZFAND5 ADAM17 RPS9 MAGEB2 H2BC14 MED20 RAD18 SF3B1 SMC1A ELOC USP13 TPD52L2 HBS1L ALDOC KPNA2 HSPH1 CD81 L1CAM SLC20A1 RPL9 CLP1 RPL3 ACLY UBQLN1 PHF2 ILF2 RPS3 UBQLN4 LYN PLIN3 SLC43A1 GNAI2 TMEM51 SF1 RAP2B NDUFB10 TRIM5 KCNK1 S100A13 RABGEF1 SPRTN TCEAL4 NUP93 PSMG2 EIF3M RPL12 S100P USP5 FKBP4 ARL8A NSD2 RBBP7 STAM2 CDC37 PPP4C CBX1 TMEM214 RDH11 PFN1 SCAMP4 SLC3A2 APLP2 HIP1R PSMC2 ATXN10 NUP153 KIF5B EPB41L5 TMEM165 BTBD1 ITGA3 CUL4A RAD21 ZC3H14 NEDD8 PRDX1 ADAM9 DLG5 PPP3CA NFXL1 SLC7A5 PSMD3 SNRNP200 TYMS SLC23A2 ANXA1 WRNIP1 RDX NSFL1C SLC6A6 ADRM1 VDAC1 ZNRD2 NPM1 SMCHD1 S100A6 POLD2 RPL5 HNRNPH3 DCAF6 RPL35 CDK5RAP3 COPS7B CORO1C TAGLN2 LIFR USP25 NECTIN3 CCT7 RPL38 DNAJB2 RPL34 LMNB1 GMPS XRN2 TOMM70 VTI1A ACTR3 PRC1 SRP14 ECD NUTF2 AZIN1 DIP2B YY1 ELP3 EFHD2 EEF1G SLC7A11 LMBRD2 NUP155 RNF166 SLC6A11 GOSR1 NUMA1 MAP4 SLC1A4 RPL24 EEA1 HM13 CTNND1 SCAMP3 TMEM87A BAG1 CRYAB PITPNB PSMA2 MDFIC GTF2I SLC16A3 LARS1 CNP SGMS2 FASN EIF3G CDCA2 CLIC1 CYRIB RANBP1 SLC39A14 SUMO3 SNX2 RPS2 CAAP1 PRKAR1A PARP1 COPG1 SF3B2 TRIM44 CUL3 RPS7 NACA ARHGAP1 SPTAN1 HECTD1 TPT1 AHCY UTP4 ERBIN DNAJA1 RPS19 PNP MCAM SFN CDK1 ATXN3 TNFAIP1 LMNB2 CDC27 PKP2 HNRNPC MKI67 BTN2A1 SAP18 PDCD5 CD44 SUPT16H AHCTF1 ARVCF FADS2 BIRC2 RRM1 EIF3D SH3BGRL3 TGFBR1 SLX4 NOL11 SAMHD1 MAP2K3 HSPA1L RPS12 RPL6 AIMP1 MCM6 SPCS1 TMOD3 KRAS PLEKHA1 EFTUD2 TAB1 RABGGTB VAPA TOMM20 PER2 USP9X USP33 RPS27A SUGP1 G3BP1 MTX1 JAK1 TXN LRRC41 SNF8 PXN SRPRB BAG6 ANXA6 CACYBP GRB2 MYH9 TARDBP RAB5C EBNA1BP2 CALCOCO2 SRRM2 ZWINT SLC12A2 SEC62 TMSB4X DAG1 PSMD4 RHOBTB3 ADCY9 IQGAP1 SELENOS KPNA6 UBA1 TRIM14 RPL30 USP14 VPS39 ITM2C ABCC1 TMX2 ATP2C1 USP1 CTDSPL2 STEAP3 XRCC5 ATP11A PSMG3 RPF1 MYCBP CAV1 AP1M1 MCL1 UBXN7 RPS15A ITSN1 YWHAQ EHMT1 PSMD6 HK2 MIS18BP1 HIF1A IST1 UBE3A DNAJC5 KHDRBS1 PPIA KIF20A ABCC5 SLC20A2 STRAP RAB11FIP5 SRSF5 ARL8B QPRT PAAF1 PI4K2A SFPQ XPC N4BP2 ARL13B TRAPPC12 HUWE1 MYO6 ZFAND6 CCDC47 IL13RA1 NIBAN2 CDK2 ZNF451 UBIAD1 CCDC43 HSD17B7 DCPS HTATIP2 OSMR EIF3E ANKRD13A KIRREL1 SERBP1 TANK RPS15 ADNP MVP PPP3R1 MARK2 KRT18 KIF23 RBMX TXNDC9 CSPG4 BAG2 NONO F2R TPM4 FLVCR1 ATP13A3 ERGIC2 KIF2C FUNDC2 AHNAK PPP2CA SCAF11 DNAJC7 AFF4 SMC3 CSDE1 PSMA1 NRP1 TAX1BP1 SAR1A BAIAP2L1 AFDN PIBF1 EEF1D PDCD6IP PBK ERH TDP2 VPS13A SF3A1 USP28 EIF5B CTNNA1 YBX1 CISD1 ALDOA ROBO1 SLC44A1 USP47 YARS1 TOM1 ATF7IP DOK4 TPM1 TNPO1 KDSR CD46 USP24 MPZL1 REEP5 UBQLN2 MIB1 EPN1 HNRNPA2B1 HEATR1 SEC31A ARPC3 PSMA7 SCD ZC3H15 SRP54 FADS1 SQLE OTUB1 RBBP4 PSMD2 FANCD2 NUSAP1 VCPIP1 BTF3 STARD3NL HNRNPAB CD276 RPL4 RPL29 STUB1 LANCL1 ZSWIM6 ATP1A1 ZNF207 NUP62 H2BC13 RPS23 HSPA8 SERF2 GGA1 EMD STAM AGO2 CAD FLNA NDUFB6 CDC34 RAB14 H4C1 ZMPSTE24 CCT8 ENO1 OTULIN NBR1 TBC1D31 RNF20 SMAGP RPSA TFRC ITGA6 DLG1 FAM234A PSMB2 RPL7A CANX PSMA5 CCDC50 PEX19 NAA50 EPS15 DBI SLC19A1

Column: JCB_202108144_TableS2.xlsx-Table_S2-Unnamed_17
Caption: TNIP1 interactors, including p62/SQSTM1, TAX1BP1, OPTN, and TBK1 (Fig. 3, A and B and **Table S2**)  shows HA-TNIP1 interactome  Click here for additional data file
Genes (809): G3BP1 DEK PSMD2 FLOT1 KCTD10 ARF4 RPS6KA4 KIF23 RPS3A RPS8 ILF3 CD59 KDM4D TGM1 HSP90AA1 DDX52 RPL9 ARPC1B SMNDC1 STT3B RBBP7 IFI16 TOP2A RPS15A NOM1 LLPH HDAC1 FXR1 RPS6 VDAC2 SYNE1 SERBP1 APOB TPM2 PABPC4 SRP9 KIF2A GSN NUCLEOLIN POP1 BLMH NCCRP1 MRPL15 LMNB1 HSPA8 CTPS1 SCRIB MYO10 DNAJC21 UIMC1 TNIP1 EPB41L4B ATP5PO PABPC1 RPS27A SVIL HERC5 RPL35 CCT7 PPP1R12A LARP1 KLF4 LLGL1 BUB3 DDX41 HADHA ZG16B NOP56 NUFIP2 RPS14 MCTP2 TAF4 UNC119B RPL23 ITPR1 IGF2BP3 NOC3L GEMIN4 ENO1 EPB41 MYL6 RPL12 MRPS18B RPL7 LIMCH1 ILF2 HNRNPUL1 DYNC1H1 DIMT1 SRRM1 PRPF8 PTRH1 RRP12 ZFR SAMD1 UTP14A MRPL4 VARS1 RPL14 DENND2B MVP GNAS PHGDH HNRNPM MYO18A RBM14 RPL22L1 SMC1A DSG1 RPL34 NOP53 TXN EFTUD2 RPS3 TEX10 SNRNP200 DDX17 RP9 MACROH2A1 NXF1 PPIL2 PHF6 RPL18 RPA1 PHB2 IPO7 RPS26 SF3B3 NUP93 ASS1 DDX21 PPP1R9A COPB1 IQGAP1 UTP15 UPF3B SLC25A5 RPL15 NAT10 PLEKHG3 ABCF1 CDC20 RPS25 CFL1 GNL3L CPSF3 POLR2B MPHOSPH10 HSPA9 PARP1 CMSS1 SLC25A11 METTL13 SON COPB2 TPR MAP2K3 NOP16 LYZ SNRPD2 COPA MYL6B GLYR1 MKI67 RARS1 CDC5L YBX1 GNL3 MAZ PABPN1 UTP4 RPS28 PAK1IP1 DCTN1 HNRNPAB HNRNPR CD44 RBMX2 PC SQSTM1 RAN LRPPRC MRPL14 CCDC59 DDX51 ERCC3 HSPA5 RBM17 ATP5F1C KATNAL2 NUSAP1 DDX56 CHERP BMP2K EPB41L5 ACTG1 SLC25A3 RPS13 XRN2 CCT2 ATP2A2 NSA2 RBM15 RPL7A CAD CAPZB ERH PLCD3 HMGA1 PDCD11 CALD1 WDR3 RAB18 ADAR CAVIN1 MOV10 PRC1 DOCK7 IMP4 TTN CTNNA1 NAP1L1 DDX20 RBM39 RPL19 TBC1D10B CSE1L TNFAIP3 SREK1IP1 HSPB1 RPS18 HMGN2 H1-10 SERPINH1 CAPZA2 RCC2 CENPV SFPQ RPLP1 SF3B2 PRPF19 ADGRA3 ITPRID2 PRPF6 KRT1 UTP11 PRKDC NTHL1 SPTBN2 TRMT2A MYO6 EIF2S1 RIOX1 LRRFIP1 DDX5 AHNAK XRCC5 KLHDC4 DDX50 PPIB RPL27 LGALS1 HSP90AB1 CUL1 RPS24 GFPT1 GRWD1 RPL6 ECT2 CD109 POLDIP3 TCERG1 RPS4X TAF2 SLC16A3 MRPL9 LMO7 MRPL57 NUP155 CLTB DSP RPL10A DUSP11 SMC4 GTSE1 EMG1 VCP EMD HNRNPL TSR3 PRPF3 DHX8 ELOB PARP2 NOP2 RPLP2 FCF1 NSRP1 CEBPZ BRD9 AATF KIF5B SNIP1 PAWR AP2B1 UTP3 NGDN EWSR1 DDB1 UTP23 TADA2B GSPT2 EPRS1 AP2M1 UTP18 PSIP1 ELAVL1 NOL10 TRIM28 EPPK1 BUD23 LARS1 MCM6 SAFB SF3A2 CCDC86 MYBBP1A AVPI1 PRMT5 PGAM5 NOL6 PFKP MDC1 RRP1B RPN1 SUPT16H LDHA KPNB1 RPS15 USP6NL ZCCHC17 MAP7D3 H3-7 KIF2C RIOX2 DHX9 DBN1 DNTTIP2 FAM111B CALR UQCRC2 SRRM2 RTCB DSG2 RPL11 RNF168 HSP90B1 HSPD1 RSL1D1 U2AF1 RBM28 LRRC47 S100A9 RPL26L1 ATXN2L POLR2H RPL27A PXDN LIMA1 PLEC RRBP1 DHX35 RPL37A PTDSS1 IPO5 PPP1R12B RIOK2 HNRNPU TCP1 THOC2 RAI14 NEXN PUF60 CSDE1 MCM3 MAP7 EIF4A3 CANX CALM1 SSBP1 PDIA4 RPS2 CTTN DDX47 TMOD3 RRP1 PRSS3 MRPS12 PES1 CSNK1A1 ACTN1 KPNA2 RPS19 RALY FAM120A YWHAE JPH1 ANXA1 BOP1 SAFB2 ZNF326 LYAR UBA52 MTHFD2 PRDX2 GNL2 PKM SNRPD3 ZNF207 EIF2S2 ASF1A TPM4 PCLAF FUS SDC2 GNG12 YBX3 LAMB2 EEF1D SLTM UTP20 RPL13 EIF3L H1-2 AP3D1 NSUN2 DHX33 WDR46 SPOUT1 WDR1 MRPL3 CAPZA1 ACO2 RPL36 DDX28 GART TGM3 JUP RPL29 SSR1 MARK3 DST SEC61A1 TKT H4C1 PPIA TUBA1B SND1 DNAJC9 RPS7 PTBP1 RPL36AL RPS16 CAAP1 GPC1 TOE1 DNAJA1 TUFM EFHD2 ACTR2 COPG1 HSPH1 FBL RPL8 CCDC137 H1-5 ACTR1A HEATR1 TCOF1 ABT1 NOL12 KIFC1 TBL3 DDX1 DLG5 PRPF40A MGST1 PPP1CB UPF1 ACTR3 DDX54 AP2A1 HNRNPA3 MAP4 ZNF787 TOP1 DAXX MYH9 CBX4 TWF1 UNC45A FRMPD4 C1QA DSC1 LSG1 ATP5F1A RPS17 BAG2 DHX37 DMBT1 U2AF2 GTF2I NOP58 SLC25A13 MYO1E OSBPL3 DDX23 CCT3 POLR1G GANAB RPS12 RPL30 ABLIM1 RACGAP1 RPL3 SLX9 TRMT112 LRRFIP2 TMA16 CPSF6 DDX55 PFN1 DNAJB11 FYN TFAP2A NACA TPM1 RPL32 CCT5 H1-0 EBNA1BP2 SMTN PPP1CA SRP72 RPL24 RPS20 RB1CC1 ACTN4 NUMB TAX1BP1 BRIX1 KRT18 RPL28 MYO5C SLC25A6 RPL4 AKAP17A FLII AURKB DPM1 ARHGEF2 XRCC6 EIF4A1 POLR1B LUZP1 SF3B1 RPS9 HNRNPA0 DCD USP10 C11orf98 PKP2 SSRP1 VIM SPTBN1 BCAR3 FLNA NKRF CLTA FMR1 RPS5 RIOK1 G3BP2 SRP14 FXR2 ALDOA MISP HP1BP3 EIF4B PRKD2 OPTN WDR36 TFB1M LDHB MYH10 DKC1 C1orf35 RAB11FIP5 EIF2B1 DDX10 DCAF13 PPP1R18 CCT6A RACK1 NSUN5 TPRN SYNCRIP FTSJ3 CDK13 DHX30 PNN RPS19BP1 CUL4A LRCH3 UHRF1 NF2 CLTC NOL7 SMC3 DAB2 LTF TSR1 TPM3 RPL10 RPL21 DHX15 TPX2 MAP3K20 CCT8 ASF1B MAGED2 KHDRBS1 IARS1 THRAP3 CORO1C CAT C1orf174 RRP36 MTA2 LUC7L FIZ1 RPL38 MATN2 CRNKL1 NOLC1 CSRP1 EIF2AK2 UACA MYH14 FEN1 WDR43 POLR1A ALYREF EEF1G MCM5 DDX46 RPS11 MRPL22 EIF3B RPS23 SRSF1 HAL KLF16 CPS1 FIP1L1 TRIM21 RPL7L1 ACAP1 U2SURP EEF2 RPS29 CPSF1 MRPS15 YTHDC1 ITPR3 FLOT2 PCMT1 RPL22 CACTIN RPS27 BCAR1 S100A8 RRP7A SLC16A1 YWHAZ LUC7L3 SERPINB12 SPECC1 RPL35A CD55 FAM133B MRPL36 TCF25 NUDT21 SSR4 LAS1L NIFK LLGL2 ABCF2 NCOA3 GTPBP4 RPL5 PFKL RPS27L XRCC1 KLF13 ACTB SART1 NUMA1 MYH11 HNRNPF OBSL1 RPL31 MPG ARPC2 CHMP4B HNRNPA2B1 EIF3A DDX27 GNAI3 FLNB RPL26 MRPL30 CLK3 IK SF3A1 SRP68 MSN SLC7A5 AHCTF1 MTHFD1 LMNA GPATCH4 PDCD4 BASP1 MATR3 SMARCA4 MYO1C SLC25A1 KARS1 FAF1 CKAP4 MCM4 RPSA NPM1 FHL2 BTF3 MCM7 MEPCE DDX18 CMAS TRA2B DARS1 RPUSD3 SEC61B FLYWCH1 HNRNPH1 GAPDH LUC7L2 PRDX1 PCBP1 AP2A2 STEEP1 MYO5A TAF6 IGF2BP1 RBM25 C3 AZGP1 LRRC59 HNRNPK CAPRIN1 SPTAN1 PKP3 ARG1 MPRIP ZNF593 BCLAF1 PRP4K NOB1 RANGAP1 LARP4 SLC3A2 C1QB CCT4 ZNHIT6 RBBP6 CLINT1 EIF5B ZC3HAV1 HBA1 UBTF SBSN SNRPD1 MARK2 SENP1 ARGLU1 KIF22 MYO1B USP7 PPP1R9B HNRNPD FASN ACLY RPL23A TBK1 SMARCA5 NONO ATP1A1
